Paper: PMC11282596 (part 1 of 3)
Gene lists read by software from the paper's tables and supplementary files (Rummagene). Names were converted to human gene symbols, whatever the organism studied; row order is not kept.

Column: 12885_2024_12658_MOESM2_ESM.xlsx-Sheet1-Table_S1_Upregulated_and_downregulated_DEGs_Information
Genes (153): ABCC5, ADAM8, AIM2, ANLN, APOC1, ASPM, ATAD2, AURKA, AURKB, BCL2L12, BIRC5, BORA, BRCA1, BUB1, CA9, CBS, CCNA2, CCNB2, CCNE1, CDC20, CDC25A, CDC25C, CDC45, CDCA2, CDCA5, CDCA8, CDK1, CDK2, CDKN2A, CDKN3, CDT1, CEL, CELSR3, CENPF, CENPN, CEP55, CFAP251, CHAF1B, CKS1B, CKS2, CXCL10, CXCL13, CXCL8, CXCL9, DDX11, DEPDC1, DLGAP5, DONSON, DSG2, E2F7, ECT2, ENO2, EPCAM, EPSTI1, EXO1, FANCD2, FANCI, FEN1, FIRRM, FOXM1, GBP5, GINS2, GSDMB, HENMT1, HLTF, HMMR, IFI6, IGF2BP3, IL17RB, ISG15, ISG20, KIF11, KIF14, KIF15, KIF20A, KIF23, KIF2C, KIFC1, KLHL35, KNTC1, LAMP3, LHX2, LRP8, MCM10, MCM4, MCM5, MCM6, MCM7, MELK, MICB, MMP12, MMP9, MOCOS, MUC4, NCAPG, NCEH1, NEFH, NEK2, NRIP3, NTS, NUP210, NUP62CL, NUSAP1, OAS2, OIP5, PARP14, PCLAF, PIF1, PIMREG, PLA2G7, PLAU, PLAUR, PLK4, PLOD2, POLQ, PRC1, RAD51AP1, RAD54L, RECQL4, RFC4, RHPN2, RIPPLY3, RMI2, RNASEH2A, RNF212, RYR1, SEL1L3, SIX4, SLC15A3, SLC2A1, SLIT3, SMC4, SPP1, STAT1, STIL, STMN1, SYCP2, TIMELESS, TK1, TMEM44, TOP2A, TOPBP1, TPX2, TRIP13, TROAP, TTK, TYMS, UBE2T, UHRF1, WARS1, WDR90, ZIC2, ZWINT

Column: 12885_2024_12658_MOESM3_ESM.xlsx-Sheet1-Unnamed_1
Genes (19): ALOX12B, AURKA, AURKB, CCNA2, CCNB2, CDC20, CDC45, CDK1, CNFN, CRCT1, EXO1, IVL, KRT1, KRT2, LCE3D, MCM10, SPINK5, TGM3, TOP2A

Column: 12885_2024_12658_MOESM3_ESM.xlsx-Sheet1-Unnamed_3
Genes (19): AURKA, CA9, CCND1, CCNE1, CDK2, ENO2, IGFBP5, IGFBP6, ISG15, IVL, KRT1, KRT2, MMP9, NIPAL4, NTS, RFC4, SPINK5, STAT1, TGM3

Column: 12885_2024_12658_MOESM3_ESM.xlsx-Sheet1-Unnamed_5
Genes (20): ALOX12B, AURKA, BRCA1, CA9, CCNA2, CCND1, CDK2, CYP4F22, FOXM1, IGFBP5, IGFBP6, ISG15, IVL, KRT1, KRT2, KRT78, MMP9, SLC2A1, SPINK5, STAT1

Column: 12885_2024_12658_MOESM3_ESM.xlsx-Sheet1-Unnamed_7
Genes (19): BIRC5, CCNA2, CCNB2, CDC45, CDKN3, CNFN, CRCT1, DLGAP5, EXO1, FOXM1, IVL, KIF11, KIF20A, KRT1, LCE3D, SBSN, SCEL, SPINK5, TGM3

Column: 12885_2024_12658_MOESM3_ESM.xlsx-Sheet1-Unnamed_9
Genes (19): ALOX12B, AURKA, BRCA1, CCNA2, CCND1, CDK2, CDKN2A, CYP4F22, EPCAM, FOXM1, IGFBP5, IGFBP6, IVL, KRT1, KRT2, MCM5, MMP9, SPINK5, STAT1

Column: 12885_2024_12658_MOESM3_ESM.xlsx-Sheet1-Unnamed_11
Genes (19): ALOX12B, AURKA, BRCA1, CCNA2, CDC20, CDC45, CDK1, CNFN, CYP4F22, FOXM1, IVL, KIF23, KRT1, KRT2, MCM10, NIPAL4, SPINK5, TGM3, TOP2A

Column: 12885_2024_12658_MOESM3_ESM.xlsx-Sheet1-Unnamed_13
Genes (19): AURKA, CCNA2, CCNB2, CDC45, CDK1, CRCT1, EXO1, IVL, KIF11, KRT1, KRTDAP, LCE3D, MCM10, SBSN, SCEL, SPINK5, TGM3, TOP2A, TTK

Column: 12885_2024_12658_MOESM3_ESM.xlsx-Sheet1-Unnamed_15
Genes (20): AURKA, CCNA2, CCNB2, CDC45, CDCA8, CNFN, CRCT1, IVL, KIF11, KIF2C, KRTDAP, LCE3D, MCC, NCAPG, NUSAP1, PPL, SBSN, SCEL, SPRR2B, TTK

Column: 12885_2024_12658_MOESM3_ESM.xlsx-Sheet1-Unnamed_17
Genes (19): ALOX12B, AURKA, BRCA1, CA9, CCNA2, CCNE1, CDKN2A, CYP4F22, EPCAM, FOXM1, IGFBP6, IVL, KRT1, KRT2, MMP9, NIPAL4, PPL, SPP1, TGM3

Column: 12885_2024_12658_MOESM3_ESM.xlsx-Sheet1-Unnamed_19
Genes (20): ALOX12B, ANLN, CDCA2, CDCA5, CENPN, CKS2, CNFN, CYP4F22, LCE3D, NEK2, PIMREG, PLK4, PPL, PRC1, RPTN, SCEL, SPRR2B, TGM3, TGM5, TK1

Column: 12885_2024_12658_MOESM3_ESM.xlsx-Sheet1-Unnamed_21
Genes (20): AHNAK, AIM2, ALOX12, BORA, CWH43, CXCL13, DMKN, ELOVL4, EPSTI1, IGF2BP3, KLK8, NUP210, PARP14, PLA2G4F, RNF212, RPTN, SPRR2B, STMN1, TGM5, WARS1

Column: 12885_2024_12658_MOESM3_ESM.xlsx-Sheet1-Unnamed_23
Genes (19): AURKA, CCNA2, CCNB2, CDC20, CDC45, CDK1, CNFN, CRCT1, EXO1, IVL, KIF11, KRT1, LCE3D, MCM10, SBSN, SCEL, SPINK5, TGM3, TOP2A

Column: 12885_2024_12658_MOESM4_ESM.xlsx-Sheet1-Unnamed_1
Genes (1023): AAK1, ABCA1, ABCD3, ABI2, ABRA, ACAD11, ACVR1C, ACVR2A, ADAMTS3, ADCK1, ADGRB3, ADGRE5, ADGRG2, ADIPOQ, ADNP, ADTRP, AGGF1, AGO4, AGTR1, AHCYL1, AIF1L, AKAIN1, AKAP11, AKAP12, AKAP6, AKIRIN1, ALCAM, ALDH1A1, ALX1, ALX4, AMBN, AMD1, AMER1, AMIGO2, ANGPTL5, ANKRD37, ANKRD46, ANKS1B, ANO5, ANOS1, ANXA1, APAF1, APH1B, APPL1, ARF3, ARFRP1, ARHGAP24, ARHGAP32, ARHGAP36, ARHGAP6, ARHGEF7, ARL1, ARL2BP, ARMCX1, ARMCX5-GPRASP2, ASCC3, ASF1A, ASH1L, ATE1, ATF7IP, ATG10, ATP11B, ATP13A3, ATP1B1, ATP2B1, ATP2B4, ATRN, ATRNL1, ATXN10, B3GAT2, B3GNT5, B3GNT7, B4GALT1, B4GALT6, BAALC, BAHD1, BANP, BBIP1, BBS12, BCAT1, BCL11A, BCL11B, BCL2L11, BCL7A, BEST3, BMAL1, BMP3, BMP6, BMPR2, BNC2, BRCC3, BTBD7, BTG2, C17orf75, C1GALT1, C2CD3, C2orf69, C5orf58, C7, C8orf44-SGK3, C9orf72, CA1, CACNB4, CADM2, CALCB, CALM1, CALN1, CAMK2A, CAMLG, CAMSAP2, CANX, CASKIN1, CASP7, CASTOR1, CATSPERE, CBL, CBLB, CBX4, CBY1, CCAR1, CCDC121, CCDC158, CCDC184, CCDC32, CCDC85A, CCER1, CCL1, CCL20, CCL28, CCR6, CCSER1, CCSER2, CD1A, CD69, CD80, CDADC1, CDC25A, CDCA7, CDH11, CDH7, CDK14, CDK15, CDK17, CDK2AP1, CDK6, CDK8, CEBPG, CENPQ, CEP97, CERS5, CETN1, CFAP20, CFAP300, CFL2, CGGBP1, CHIC1, CHIC2, CHL1, CHORDC1, CHST3, CIP2A, CLCN3, CLCN4, CLDN8, CLEC7A, CLIC2, CLIC5, CLIP1, CLIP4, CLTC, CLTRN, CNBP, CNIH3, CNOT6, CNRIP1, CNTNAP4, COA8, COBL, COL19A1, COL4A1, COX15, CPEB2, CPEB3, CPNE4, CR2, CREBRF, CRTAM, CRYBG2, CSRNP3, CTDSPL, CTNNA3, CTNNB1, CTPS1, CTR9, CTSC, CUL5, CUX1, CYLD, CYP3A5, DAB2IP, DAG1, DAXX, DCAF7, DCLK1, DCUN1D4, DCUN1D5, DDAH1, DDX4, DDX55, DEK, DENND11, DENND1B, DEPDC4, DHRSX, DIO2, DIPK2A, DIRAS1, DIRAS2, DISC1, DLGAP1, DLX2, DNAAF10, DNAJB4, DNAJB9, DNAJC15, DNM1L, DOCK10, DPP8, DR1, DSC2, DSG1, DTL, DUSP8, DUT, DUXA, DYNC1I1, DYNC1LI2, DYRK1A, E2F3, E2F7, ECM2, EDIL3, EEF1A1, EFNA1, EHD1, EIF2S1, ELF2, ELK4, ELL2, ELOVL4, ELOVL7, EML2, EML4, EML6, ENDOV, ENTPD4, EPB41L4A, EPB41L5, EPHA4, EPM2A, EPM2AIP1, ESYT2, ETV1, EXTL2, F3, FAM117A, FAM124B, FAM13A, FAM177B, FAM20B, FAM3C, FANCC, FANCM, FASLG, FASN, FASTKD2, FASTKD4, FAT3, FAXC, FBP1, FBXO11, FBXO28, FBXO42, FBXO46, FDX1, FERRY3, FGD4, FGF1, FGF14, FGF18, FKBP14, FKBP3, FMN1, FMNL3, FOXO3, FOXR2, FPR2, FREM3, FRMD3, FRMPD4, FRS2, FRYL, FSBP, FTO, FXR1, FYTTD1, G2E3, GAB1, GABRB2, GABRB3, GAD2, GALNT12, GALNT15, GAP43, GAPT, GAREM1, GATAD2B, GCLM, GCNT2, GCOM1, GFRA1, GID4, GIMAP1-GIMAP5, GIMAP5, GIMAP6, GJA1, GLCCI1, GLDN, GLIS2, GNAQ, GNAZ, GNB4, GP9, GPATCH2, GPATCH2L, GPC4, GPD2, GPM6A, GPR161, GPR34, GPRASP2, GRAMD2B, GRHL1, GRIA2, GRID1, GRM1, GRM5, GTF2A1, GTPBP10, H3-3A, HAL, HAX1, HBP1, HERC3, HGF, HIC2, HIPK3, HLCS, HNMT, HNRNPH1, HNRNPK, HNRNPR, HNRNPU, HOOK1, HOOK3, HOXC11, HOXC9, HRH1, HS2ST1, HSD17B11, HSD17B4, HSD17B7, ICOS, IGF2BP3, IGF2R, IGFBP4, IL12A, IL22RA2, IL6R, ILF2, IMPA2, ING3, INO80D, INPP4A, INSIG1, INSM2, INTS6, IPCEF1, IPO11, IPO5, IQCH, IRAK1BP1, IST1, ITCH, ITGB8, ITIH5, ITPRID2, JAG1, JCAD, JPH1, KBTBD6, KCMF1, KCNJ10, KCNK10, KCNK9, KCTD18, KCTD7, KDM1B, KDM7A, KHDC1, KHDC1L, KIAA0825, KIF5B, KIF6, KIN, KIRREL3, KLF12, KLF3, KLF5, KLF6, KLHL15, KLHL3, KLHL42, KLHL7, KLK11, KRIT1, L2HGDH, LAMA4, LAMP1, LAMP2, LANCL1, LANCL3, LATS1, LCOR, LCORL, LEMD3, LGR6, LIFR, LILRB4, LIN28B, LITAF, LIX1L, LOX, LPA, LRRC17, LRRC57, LRRIQ3, LSAMP, LSM4, LTV1, LUM, LYRM7, LZTFL1, M6PR, MAB21L1, MAFB, MAGEB18, MAGEL2, MALT1, MAN1A2, MAP10, MAP1B, MAP2K3, MAP2K4, MAP3K1, MAP3K2, MAP3K20, MAP3K7, MAP3K9, MAPK1, MAPRE1, MARF1, MARVELD3, MAST4, MATN2, MATR3, MBLAC2, MBNL1, MBNL3, MCMDC2, MDM4, ME2, MED13, MED21, MEF2A, MEF2C, MEI4, MIA3, MIB1, MINDY2, MKNK2, MLH3, MLX, MMD, MMRN2, MON2, MPRIP, MSANTD3-TMEFF1, MSH2, MSX1, MTA2, MTF1, MTF2, MTMR12, MTPN, MTREX, MXD3, MYB, MYBPH, MYCL, MYO5B, MYOZ2, MYOZ3, MYRF, MYZAP, N4BP2L1, NAA15, NAA50, NAP1L5, NAV3, NCALD, NCAPG, NCOA2, NCOA3, NEGR1, NEK11, NEK9, NFAT5, NFATC2, NFATC3, NFIA, NFIB, NFYB, NIPA1, NIPAL1, NIPAL2, NKIRAS1, NLGN4X, NOP14, NPPB, NPR3, NR2C2, NRXN3, NSD3, NSL1, NT5C1B, NT5C1B-RDH14, NTF3, NTRK2, NUDT3, NUFIP2, OARD1, OCIAD1, OCRL, OLFM3, OLR1, OR10W1, OSR1, OTUD3, OTUD4, PABIR2, PACRGL, PAG1, PAIP2B, PAN3, PARD3B, PASK, PAX6, PBRM1, PCBP1, PCBP2, PCDH19, PCDHA1, PCDHA10, PCDHA11, PCDHA12, PCDHA13, PCDHA2, PCDHA3, PCDHA4, PCDHA5, PCDHA6, PCDHA7, PCDHA8, PCDHA9, PCDHAC1, PCDHAC2, PCGF5, PCLAF, PCSK6, PDAP1, PDCD10, PDCD4, PDE4B, PDE4D, PDHA1, PDIA4, PDLIM5, PDZD2, PDZD8, PDZRN4, PEG3, PELI1, PGAP1, PGAP4, PGM1, PGRMC2, PGS1, PHC3, PHF14, PHF2, PHF20L1, PHF6, PHF8, PHYHD1, PHYHIPL, PID1, PIGG, PIK3IP1, PIK3R1, PIKFYVE, PITX2, PJVK, PKD1, PKP4, PLA2G12B, PLAA, PLAG1, PLAGL2, PLEKHA1, PLGLB1, PLGLB2, PLP1, PLPP4, PLXDC2, PLXNA4, PM20D2, PNPLA8, POFUT2, POLR2C, POLR2M, POLR3A, POLR3B, POM121, POU3F3, POU4F2, PPARA, PPARGC1B, PPFIA2, PPFIBP1, PPP1CC, PPP1R1A, PPP1R2, PPP1R3A, PPP1R3B, PPP1R3D, PPP6R3, PRDM11, PREP, PREX2, PRICKLE2, PRKAR2A, PRKCE, PRKCH, PRKG1, PRMT9, PRP4K, PRPF38B, PRPF39, PRPF40B, PRPS2, PRR14L, PRR5L, PRRC1, PSEN1, PSMD11, PSMF1, PTGES3, PTPN20, PTPN4, PTPRG, PTPRK, PTPRO, PURB, PURG, PWWP3B, QSER1, RAB11A, RAB18, RAB3C, RAB6D, RABL3, RAD51AP1, RAD54B, RAI14, RALGPS2, RAPGEF6, RASA1, RASA2, RASAL2, RASEF, RASGRP1, RASSF6, RASSF8, RBM12, RBM14, RBM17, RBM33, RBMS3, RBPJ, RBPMS, RC3H1, RCBTB1, RCOR3, RDH14, RDX, RECK, REEP1, REPS1, RETSAT, RHD, RIC1, RIMS2, RINT1, RIPK1, RIPOR2, RIPOR3, RLIM, RMND5A, RNASEL, RNF103, RNF150, RNF168, RNF180, RNF2, RNF32, ROBO2, RORB, RP2, RPS10-NUDT3, RPS6KA2, RPS6KA6, RRAGB, RSAD2, RSRC2, RTKN2, RTN3, RTN4, RUNX1T1, RYBP, S100A10, S1PR3, SACK1H, SACM1L, SAMD8, SAMD9, SAP30L, SAR1A, SATB1, SC5D, SCAI, SCML2, SCN8A, SCRIB, SCRN1, SCYL2, SDC2, SEC14L5, SEH1L, SEMA3E, SEMA6A, SEMA6D, SEPTIN10, SERINC5, SESN1, SETD9, SEZ6L, SGK3, SGO1, SH3TC2, SHC3, SHISA7, SHTN1, SIAH3, SIRPA, SIRPB1, SKI, SKP2, SLC11A2, SLC16A10, SLC17A5, SLC22A15, SLC25A32, SLC25A37, SLC25A53, SLC2A4RG, SLC30A10, SLC35B3, SLC35D4, SLC35F5, SLC35G1, SLC44A1, SLC5A7, SLC7A6, SLC8A3, SLC9A4, SLC9A6, SLC9A7, SMAD1, SMAD5, SMAD7, SMARCD1, SMARCE1, SMG1, SMG7, SMURF2, SNIP1, SNN, SNRK, SNRPB2, SOCS5, SOCS6, SOS2, SOWAHC, SOX4, SOX5, SOX7, SP1, SP100, SPAG11B, SPDYA, SPEF2, SPON1, SPRY1, SPRY2, SRCIN1, SRGAP2, SRL, SRRM4, SRSF1, SRSF2, SRSF7, SRSF8, SS18L1, SSPN, ST3GAL1, ST3GAL6, ST6GAL1, ST6GAL2, ST6GALNAC5, ST8SIA3, STAG2, STAT3, STAU2, STIM2, STK3, STK38L, STK40, STMN4, STRAP, STRN, STX17, SUSD6, SUV39H2, SUZ12, SV2C, SYNPO2, SYT15, TAF5, TAGAP, TANGO2, TAP1, TAT, TAX1BP1, TBC1D19, TBC1D24, TBL1XR1, TBX18, TBX2, TBX5, TC2N, TDRP, TEAD1, TENT5A, TESK2, TET1, TET2, TFDP1, TFG, TFRC, TGFB2, TGFBI, THPO, THRB, THUMPD3, TIAL1, TIAM1, TIMP3, TLCD4-RWDD3, TLDC2, TLR4, TM4SF20, TMA16, TMCC3, TMED10, TMEFF1, TMEM163, TMEM164, TMEM170A, TMEM170B, TMEM242, TMEM43, TMEM47, TMEM94, TMLHE, TMOD3, TMX4, TNFAIP3, TNN, TNPO1, TNRC6B, TOGARAM1, TOM1, TOPORS, TP53, TPD52L3, TPRG1L, TRA2B, TRAPPC4, TRAPPC8, TRIM22, TRIM32, TRIO, TRIP11, TRIQK, TSC1, TSC22D2, TSHZ1, TTL, TXNRD2, UBA3, UBE2D1, UBE2D3, UBE2L3, UBE4B, UBN1, UBR3, UBR5, UBXN7, UCHL5, UHRF2, ULBP3, UMAD1, UNC5D, UNC80, USP15, USP22, USP4, USP44, USP45, USP46, USP51, VASH2, VCL, VIP, VPS13C, VSNL1, WDR33, WDR82, WTAP, WWC1, WWC2, WWP1, XKR6, YAE1, YAP1, YIPF4, YOD1, YPEL5, YWHAG, ZBTB18, ZBTB21, ZBTB41, ZC3H12C, ZC3H6, ZCCHC3, ZDHHC17, ZDHHC8, ZFHX3, ZFP36L2, ZFP42, ZGRF1, ZIC5, ZMAT3, ZNF101, ZNF200, ZNF217, ZNF225, ZNF250, ZNF264, ZNF302, ZNF326, ZNF35, ZNF367, ZNF527, ZNF576, ZNF592, ZNF608, ZNF609, ZNF621, ZNF680, ZNF697, ZNF704, ZNF728, ZNF800, ZNF805, ZNF831, ZNF891, ZNF99, ZNRF1, ZSWIM6, ZXDA, ZZZ3

Column: 12885_2024_12658_MOESM4_ESM.xlsx-Sheet1-Unnamed_3
Genes (660): ABCD3, ACAP2, ACAT1, ACBD5, ACTR2, ADGRG2, ADNP, AFTPH, AGAP1, AGBL3, AGGF1, AGO2, AGO4, AKAP9, AKT2, ALMS1, AMMECR1L, ANKRD28, ANKRD46, ANP32A, AP1AR, AP3M1, APAF1, APC, APOLD1, APPL1, ARHGAP21, ARHGEF12, ARID4A, ARMCX3, ARRDC2, ASRGL1, ATAD2B, ATF2, ATF7IP, ATMIN, ATP11B, ATP2B4, ATRX, ATXN10, AUTS2, B3GALNT1, B3GNT5, BASP1, BAZ1B, BCAT1, BCL2, BCL6, BCL7A, BDH2, BID, BLTP3A, BMAL1, BMPR2, BNIP2, BOC, BRCA1, BRMS1L, BTBD3, BTBD7, BTG2, BTN3A3, CALD1, CALM1, CAPRIN1, CBX4, CCDC14, CCDC34, CCDC9B, CCL1, CCL20, CCND1, CCNG1, CCR1, CCR7, CD47, CDC25A, CDC42, CDK19, CDK2AP1, CDK6, CDKN1A, CELF1, CEMIP2, CENPQ, CEP152, CEP97, CERS6, CKAP5, CLASP1, CLCN5, CLIP4, CLOCK, CLU, CNTRL, COBLL1, COL4A1, COL5A2, CORO2A, COX20, CPEB3, CPM, CSNK1A1, CUL3, CXCL10, CYBRD1, CYCS, CYP4V2, DAAM1, DAXX, DCAF10, DCAF8, DCP1A, DDAH1, DDHD2, DDR2, DDX3X, DDX46, DDX55, DERL1, DICER1, DLG1, DMD, DMTF1, DNAAF9, DNAJC10, DNAJC16, DNM1L, DOCK10, DOCK4, DOCK5, DOCK7, DSE, DTX3L, DUSP10, DUSP8, DYNC1LI2, E2F1, E2F2, E2F3, ECI2, EDIL3, EDRF1, EGFR, EIF1AX, EIF2S1, EIF4A2, EIF4EBP2, EIF5, ELAVL4, ELMO1, ELOVL4, ELOVL7, ENAH, EPHA4, EPM2A, EPM2AIP1, ERBB2, ERP44, ESYT2, ETNK1, EXOC5, EXOC8, FAM20B, FAM217B, FAM241A, FAM3C, FANCI, FAS, FASLG, FAXDC2, FBXL13, FBXL17, FBXL18, FBXL2, FBXO11, FBXO3, FERMT2, FGF12, FGFRL1, FIGN, FILIP1L, FKBP5, FMOD, FMR1, FNBP1, FOXN2, FOXN3, FOXO3, FRS2, FUBP1, FUT2, GAPVD1, GAS1, GDF5, GDPGP1, GGCX, GID4, GK5, GLCCI1, GLG1, GNAQ, GNB4, GNE, GOLGA4, GP5, GPAM, GPD1L, GPD2, GPR137C, GRPEL2, GTF2A1, GTF2I, GXYLT2, HAPLN1, HECTD1, HERPUD2, HIC2, HIF1A, HIPK3, HIVEP3, HMGB3, HNRNPH1, HNRNPK, HOXA9, HPGD, HPS5, HS3ST3B1, HYCC2, ICAM1, IGF1R, IL12A, IL1B, IL6R, IRAK1, IREB2, IRS4, ISCU, ITGB8, ITK, ITPRID2, ITSN2, IVNS1ABP, JADE1, JADE3, JAG1, JMY, JPH1, KAT6A, KBTBD6, KBTBD7, KIF6, KIFAP3, KLF5, KLF9, KLHL15, KLHL24, KLHL27, KLHL3, KLHL42, KLHL8, KLK2, KMT5B, KNL1, KRIT1, LAMP2, LARS1, LATS1, LCLAT1, LCORL, LDAH, LIFR, LIMCH1, LIN7C, LMBR1, LNPK, LONRF2, LPGAT1, LPIN1, LRRC57, LRRFIP1, LYRM7, MALT1, MAP1B, MAP2K3, MAP3K1, MAP3K2, MARCKS, MAT2A, MAT2B, MBNL1, MCMDC2, MDM4, MED25, MED9, MEF2A, MEF2C, MEGF9, MEIS1, MGA, MGAT4A, MIB1, MINDY2, MKNK2, MMP2, MMP9, MOAP1, MON2, MORC3, MOXD1, MRAP2, MRPS10, MSH2, MSH6, MTAP, MTMR12, MTMR9, MTPN, MUC1, MYC, MYCBP2, MYD88, MYEF2, MYO9A, NAA30, NAA50, NBEA, NCAM2, NCAPG, NCOA3, NCSTN, NEK1, NEK7, NETO2, NFAT5, NFIA, NFIB, NFKB1, NIN, NIPBL, NKTR, NOC3L, NR2C2, NSD2, NSD3, NSUN2, NT5C2, NTF3, NUBPL, NUFIP2, NUP98, OLR1, ORC4, OSBPL1A, OSBPL3, OSR1, OTUD1, PAG1, PALLD, PALS1, PAN3, PARP1, PARP9, PATE2, PBRM1, PBX1, PCBP1, PDCD4, PDGFD, PDHA2, PELI1, PER2, PER3, PFKFB2, PGRMC2, PHACTR2, PHF20, PHF20L1, PHIP, PHTF1, PIAS3, PIGN, PIGX, PIK3C2A, PIK3R1, PITHD1, PKD2, PKNOX1, PLAT, PLD1, PLEKHA1, PLEKHA2, PLEKHA8, PLOD3, PLPP1, PM20D2, POLR3B, PPARA, PPFIA4, PPIF, PPM1L, PPP1R3B, PREPL, PRICKLE2, PRIM1, PRKAB2, PRKCE, PROSER1, PRPF39, PRRC1, PRRG4, PSRC1, PTAR1, PTBP3, PTEN, PTGFR, PTGR3, PTK2, PTPDC1, PTPN14, PTPN3, PTX3, PURA, PURB, PURG, PYM1, RAB11FIP2, RAB22A, RAB32, RAB6A, RAB6C, RABGAP1, RAI14, RALGPS2, RAPGEF6, RAPH1, RASA1, RASEF, RASGRP1, RASGRP3, RASSF9, RB1, RBM27, RBPMS, RDH11, RECK, RESF1, REST, REV1, REV3L, RFFL, RHO, RHOB, RHOQ, RIMOC1, RMND5A, RNF103, RNF11, RNF111, RNF149, RNF185, RNF6, RP2, RPRD2, RPS6KA3, RPS7, RRAGC, RSF1, RSPRY1, RTF1, RTN4, RUFY3, SACM1L, SALL1, SAMD5, SAR1A, SASH1, SATB1, SCAF11, SCRN1, SEC63, SECISBP2L, SEMA5A, SERAC1, SERPINB5, SERPINI1, SESN1, SESTD1, SET, SETD1B, SETD2, SF1, SFXN1, SGCB, SGK1, SGK3, SGTB, SH3GLB1, SIRT2, SKP2, SLAIN2, SLC16A10, SLC17A5, SLC26A2, SLC31A1, SLC35D4, SLC5A3, SLC9A6, SLK, SLMAP, SMAD1, SMAD7, SMARCA4, SMC1A, SMC5, SMN1, SMNDC1, SNRK, SNRNP48, SNX13, SNX30, SOCS4, SOCS5, SOD3, SOWAHC, SOX11, SOX2, SOX4, SOX5, SP1, SPATS2L, SPG11, SPIN1, SPPL3, SPRY1, SPRY2, SPRY4, SPTLC3, SREK1, SREK1IP1, SRPK2, SRSF11, ST13, ST6GAL1, STAG2, STARD13, STAT3, STRBP, STXBP5, SUZ12, SYNE2, TAF1, TAF5, TBL1XR1, TCEANC2, TCF21, TCF4, TENT5A, TESK2, TET1, TGFB1, TGFB2, TGFBI, TGFBR2, TGFBR3, TGIF1, THBS1, THOC2, TIAM1, TIMCC, TIMP3, TLCD4, TLR4, TM9SF3, TMEM147, TMEM170A, TMEM245, TMX4, TNFAIP3, TNFRSF10B, TNFRSF11B, TNPO1, TNRC6B, TNS3, TOP2A, TOPORS, TOR1AIP2, TP53, TP53BP2, TP63, TPM1, TPRG1L, TRAPPC2, TRIM14, TRIM2, TRIM33, TRIM38, TRIM44, TRIM59, TRPM7, TSC1, TSHZ3, TSN, TSNAX, TTC33, TUBGCP5, TWSG1, UBA1, UBR3, UBR5, UGGT1, UQCRB, USP34, USP47, USP7, UTRN, VASH2, VEGFA, VHL, VPS13A, VPS26A, VPS36, VPS41, VPS54, WDR7, WFS1, WNK1, WNK3, WNT1, WNT5A, WSB1, WWC2, WWP1, YME1L1, YOD1, ZBTB20, ZBTB38, ZBTB46, ZBTB47, ZBTB8A, ZCCHC3, ZFYVE16, ZMYM2, ZNF132, ZNF207, ZNF217, ZNF267, ZNF292, ZNF326, ZNF35, ZNF367, ZNF460, ZNF532, ZNF546, ZNF587, ZNF618, ZNF667, ZNF793, ZRANB1, ZYG11B
